Paper: PMC4473271
Gene lists read by software from the paper's tables and supplementary files (Rummagene). Names were converted to human gene symbols, whatever the organism studied; row order is not kept.

Column: S2048679014000561a.pdf-1-Gene_symbol
Genes (13): PLAU, SMAD7, CDKN2B, CXCR4, F3, HAS3, TAGAP, AREG, SERPINE1, PPIA, HBEGF, NGF, PTGS1

Column: S2048679014000561a.pdf-4-Unnamed_0
Genes (13): HAS3, F3, FOS, CITED2, CSF2, CYP1A1, GADD45G, CCN1, CDKN2B, GADD45A, AREG, CXCR4, HBEGF

Column: S2048679014000561a.pdf-5-Unnamed_0
Genes (12): SMAD7, RNF39, SERPINE1, HR, TIPARP, NGF, SLITRK6, PLAU, PTGS1, WNT11, TAGAP, SOX9

Column: S2048679014000561a.pdf-6-CXCR4
Genes (17): NGF, SERPINE1, SLITRK6, FOS, HAS3, F3, HR, CYP1A1, SMAD7, GADD45G, HBEGF, PTGS1, SOX9, GADD45A, CCN1, PLAU, RNF39
